Source: Rummagene, which extracts columns of genes from supplementary tables. Genes are given as human symbols even where the study used another organism, and not in the table's order.

Genes (81): SP140, MYO1F, APOBEC3G, SLC67A1, GALNT10, ASB1, TMEM97, CALML4, ADAP2, RAB15, TGFBR2, NPAS2, RIPK2, TRANK1, ANK1, INSIG1, SCP2, CDO1, EPB41L2, ATG7, HNMT, CD68, ANG, OVGP1, CYTH4, NKG7, C7orf25, TFAM, PPARGC1A, NRP1, PTGDS, RAB31, CITED2, CX3CR1, HSPA1B, ADCY3, CD37, PDE4B, MEF2C, DDIT3, IL1R1, KIAA0930, EGLN1, TFB1M, FOXO4, CRLF3, CEBPB, TP53I3, PPP1CB, SKAP2, CBLB, DOCK4, ADCY7, ZKSCAN1, KLHDC10, SYNGR1, MRPL48, CCDC69, NOMO3, HSPA5, PANX1, ING1, INSR, LDLR, PLXNC1, FNDC3A, ATXN1, ARHGAP25, HCK, NQO2, GCH1, CARD9, SEMA3A, SYK, TNFSF8, ITGB1BP1, IFI44, MFGE8, PKIA, PTAFR, FPR3
Column: bioengineering-12-00930.nxml-Table_1-Gene

Paper: PMC12467285
